Paper: PMC6168645
Source: Rummagene, which extracts columns of genes from supplementary tables. Genes are given as human symbols even where the study used another organism, and not in the table's order.

Column: Data_Sheet_2.docx-1-Target
Caption: Lysates, cytosolic, and nuclear extracts were electrophoresed on a 4–**1**  Click here for additional data file
Genes (6): ACOD1 CCL2 IFIH1 IFIT1 IRF7 OAS2
